Paper: PMC4547982
Gene lists read by software from the paper's tables and supplementary files (Rummagene). Names were converted to human gene symbols, whatever the organism studied; row order is not kept.

Column: jrd-61-251.nxml--Name
Caption: in granulosa cells of OGCs cultured with resveratrol relative to those cultured without resveratrol (**Table 3**)  Marker gene of granulosa cells associated with developmental competence oocytes and embryos and genes discussed in the textControlANKRD1ANXA1ATG12BMPR1BDDIT4FASNGFPT2IGF2IGFBP3INSIG1PTX3SAT1SREBF1STARTNFAIP6TWIST1
Genes (16): IGF2, ATG12, SAT1, GFPT2, PTX3, ANXA1, STAR, INSIG1, FASN, TWIST1, ANKRD1, TNFAIP6, BMPR1B, IGFBP3, SREBF1, DDIT4
